Gene lists read by software from the paper's tables and supplementary files (Rummagene). Names were converted to human gene symbols, whatever the organism studied; row order is not kept.

Genes (28): PTGIS, FPR3, GAPVD1, SRSF9, FLNA, SPAST, STK11, DNAJC12, PKD1L3, MAP1A, DAPP1, PTPN4, ORC1, SEMA3B, NUP205, NME4, ZNF22, NAA38, IGF2R, GZMA, SDF2L1, MYD88, PIGH, CDK5R1, TXNRD1, ANGPT1, SPOP, DDX52
Column: v1.xml-Table_1-Human_homolog

Paper: PMC4184919
